Paper: PMC9822106 (part 141 of 178)
Source: Rummagene, which extracts columns of genes from supplementary tables. Genes are given as human symbols even where the study used another organism, and not in the table's order.

Column: pcbi.1010761.s009.xlsx-Fib_GEMs-V345
Genes (17): MAFF, TMED5, PCNX4, KCTD12, TMEM170A, USP21, CRYAB, DUSP5, CYTH3, RPL23A, CAMK1, MPEG1, TMX3, PGBD4, CCND2, FBLN7, ZMYM3

Column: pcbi.1010761.s009.xlsx-Fib_GEMs-V346
Genes (18): SBSN, CLEC11A, CCL20, CLN8, SLC46A3, NPEPPS, TDO2, SPOP, UACA, CCDC144A, ASAP1, IFFO1, HYCC2, CNOT8, PDGFRA, CTDP1, CTTN, ZNF589

Column: pcbi.1010761.s009.xlsx-Fib_GEMs-V347
Genes (19): CNOT8, PIK3CB, OAS2, DUSP10, SNAPC1, RUNDC1, MAFB, BHLHE40, N4BP1, MYLIP, CALCOCO1, SDCBP2, STC2, RUNX3, NRP2, PRKCH, MDM2, SSBP2, GTF2B

Column: pcbi.1010761.s009.xlsx-Fib_GEMs-V348
Genes (18): EGR1, LIPE, ARRDC3, SEMA3B, KDM3B, CD14, CDC42EP4, ZNF143, TDO2, KDM5C, BDP1, NGDN, CTSC, PIEZO1, SMC1A, C11orf96, TRMO, IL4I1

Column: pcbi.1010761.s009.xlsx-Fib_GEMs-V349
Genes (18): RABGAP1, IFITM1, NREP, PTPRE, CATSPER2, ISG20, HOXB3, HMGCS1, TOP2B, C2, NRGN, OLFML2A, BTN2A1, CA9, SYNE1, IGF2, VNN2, ACTA1

Column: pcbi.1010761.s009.xlsx-Fib_GEMs-V350
Genes (16): TIMP1, IRF2BP2, GNB4, ATM, RNASE1, NFATC2IP, XPC, THBS2, MGLL, SGIP1, BICRAL, PNPLA8, CLCA4, DHX38, TRIM8, VEGFA

Column: pcbi.1010761.s009.xlsx-Fib_GEMs-V351
Genes (17): MXD1, TAS2R14, TMPRSS11D, TGFBRAP1, FNDC3B, SLC2A3, VIM, RFX3, MTMR6, FXYD6, CADM1, SNX9, TMEM161B, LHFPL6, TUT7, UHRF2, IGF2R

Column: pcbi.1010761.s009.xlsx-Fib_GEMs-V352
Genes (19): CTTN, KLHL17, ATP5MGL, FKBP4, TMEM167B, CYB561D2, ZNF224, FMO4, KMT2C, NIPAL3, STAG1, PEAR1, CHMP7, MMP13, CXCL6, KCTD12, ABCB7, YJU2B, DDIT3

Column: pcbi.1010761.s009.xlsx-Fib_GEMs-V353
Genes (18): RNF168, ARMCX3, C20orf204, KIAA1143, SLC38A10, FUCA1, GEM, CRIM1, ERRFI1, CHSY1, CD81, SPRR2E, GLE1, SNED1, PLK2, ZFR, METTL15, RCSD1

Column: pcbi.1010761.s009.xlsx-Fib_GEMs-V354
Genes (18): HIPK2, ATP6V1A, LY6D, NCF4, ITPKB, MTUS1, TWIST2, RAB1B, SLC25A53, SIRPA, RAI14, ADAP2, SPOP, PTPRS, FBLN5, SLMAP, SVIL, AP3M2

Column: pcbi.1010761.s009.xlsx-Fib_GEMs-V355
Genes (18): PNPLA2, PDLIM3, C2orf68, SIGLEC10, JAG1, CABLES2, RASSF4, USE1, TSPAN5, COL18A1, ORAI2, LGMN, SOCS7, SBF2, RIT1, NMUR1, WASHC4, MAN1A1

Column: pcbi.1010761.s009.xlsx-Fib_GEMs-V356
Genes (16): COL4A1, GIMAP8, BAMBI, RUNX1, MPPE1, BICC1, PKIG, GK, DST, C2CD2L, RHOQ, SOD3, EP400, PHKA2, CDKN2C, CKB

Column: pcbi.1010761.s009.xlsx-Fib_GEMs-V357
Genes (15): RFX3, LRRC15, SCLT1, PHLDA1, SPON1, PIM2, DUSP14, CCDC174, UBXN2B, PTPRN2, C1orf21, GABARAP, IVNS1ABP, ARL8B, ARHGEF11

Column: pcbi.1010761.s009.xlsx-Fib_GEMs-V358
Genes (18): MDM4, POLK, ELL2, OLFML2B, IL11RA, SYNE3, RECK, SWAP70, KLK11, SSBP3, PTPRJ, FGF7, CSKMT, POLR3A, JMJD6, ZBTB38, ADNP, HEG1

Column: pcbi.1010761.s009.xlsx-Fib_GEMs-V359
Genes (18): CAV2, OGT, SLCO3A1, CRTC3, RDH10, IKZF2, APOBEC3C, WARS1, IFI44, IKZF4, G0S2, KLHL24, ZFAT, KIAA1143, TET3, NOL10, RFNG, POGZ

Column: pcbi.1010761.s009.xlsx-Fib_GEMs-V360
Genes (18): BBIP1, SAP25, TNC, HGF, TMEM140, EXOC3, JSRP1, THBD, IL4R, HGSNAT, KPNA2, ZNF280C, BCL2L11, PCYT2, CHML, NOD2, RGS2, NPC2

Column: pcbi.1010761.s009.xlsx-Fib_GEMs-V361
Genes (19): SEL1L, MEX3C, AGO4, PSEN1, CAMK2D, SEC24D, THAP5, MBD2, CCL11, ZBTB37, MXRA5, NRIP1, ABHD17A, MICAL3, ARAP1, DPYSL2, ARRDC3, ZSCAN16, WDR83

Column: pcbi.1010761.s009.xlsx-Fib_GEMs-V362
Genes (17): ANKMY1, SNX9, TOP2B, ZNF699, PANK2, SMCHD1, KLHL12, TYMP, IL17RB, NR4A1, SAMD8, SGMS2, MRPL1, F3, UPF3B, ZNF700, MAPRE2

Column: pcbi.1010761.s009.xlsx-Fib_GEMs-V363
Genes (16): STK11, ZNF688, TLNRD1, IFRD1, ST8SIA4, PIK3R1, HSPA1A, TTC21B, PABIR2, PDPR, PYGL, TBC1D15, SUN1, B4GALT1, GRK5, RAB13

Column: pcbi.1010761.s009.xlsx-Fib_GEMs-V364
Genes (17): ID1, PTPN12, MCOLN2, RASA4, ELP2, LGALS8, IGFBP2, IL6ST, CYYR1, CYTL1, DICER1, TMEM120A, ADAMTS4, NSUN3, PRMT9, CD24, RNF170

Column: pcbi.1010761.s009.xlsx-Fib_GEMs-V365
Genes (18): PNP, ERO1A, SLC35A3, WDR73, PHKG1, TNFSF10, EREG, CLEC4E, SP3, GTSF1, ADAMTS6, SIN3B, SGSM1, AGFG1, ZSCAN18, TMF1, BNIP3, CXCL5

Column: pcbi.1010761.s009.xlsx-Fib_GEMs-V366
Genes (18): AKAP12, LINS1, RPA1, NEU1, OXSR1, MYL11, ARL8B, SULT1C4, TGFB3, GCNT1, KLF7, PDE12, BCL2L11, DUSP1, SEC23A, LAYN, RAB21, ECE1

Column: pcbi.1010761.s009.xlsx-Fib_GEMs-V367
Genes (18): VWA5A, BEST1, PALM, TSPAN5, PXDN, PDE7A, ZNF141, DDX39B, TMEM140, SBNO1, TMEM80, PTGDS, ATXN1, APP, SYNM, CEACAM5, CNBD2, RIT1

Column: pcbi.1010761.s009.xlsx-Fib_GEMs-V368
Genes (17): C1orf56, ARAP2, COL5A1, FAM228B, TMPRSS11A, SLC27A3, LRRK2, POSTN, PLIN2, PLOD2, RAD51D, NIBAN2, DLC1, TFCP2, MAPKAPK2, ZNF502, SLMAP

Column: pcbi.1010761.s009.xlsx-Fib_GEMs-V369
Genes (18): CYB561D1, DIPK2B, CKLF, LIPA, KIF22, AFAP1L2, SLC2A3, GPNMB, PTPN12, SEC23A, POLR2M, STK32C, MED26, MMP1, SFT2D2, CEP78, EFEMP1, IRF2BPL

Column: pcbi.1010761.s009.xlsx-Fib_GEMs-V370
Genes (17): DUSP14, MROH8, ERRFI1, ARID1A, ULK2, YJU2B, ZNF793, APP, PDGFRL, HGSNAT, TRIM8, WARS1, SCRN2, RUNX3, HACD4, SPHK2, CCNYL1

Column: pcbi.1010761.s009.xlsx-Fib_GEMs-V371
Genes (18): ANTXR2, KDM5D, LTC4S, CXCL2, ITFG1, SEC24C, ADAMTS1, RUNDC1, TYMS, EEF1G, JAG1, SYNM, FBXO28, PPM1K, CXCL14, CEP170, ING1, ZNF784

Column: pcbi.1010761.s009.xlsx-Fib_GEMs-V372
Genes (19): ZNF671, SNAPC1, PDS5B, SRPX, PTAR1, EID2B, RANBP9, MAP3K8, PPP1R12B, FNDC3B, HACD4, IL13RA1, COL3A1, REV3L, CPQ, ARRDC3, DENND10, FBXO31, ABCD1

Column: pcbi.1010761.s009.xlsx-Fib_GEMs-V373
Genes (18): DENND4A, JAG1, ZDHHC2, CCDC50, KRT19, IGFBP5, NRP1, PALMD, RFTN1, PTPN12, UGCG, GAB2, HBA1, ZNF740, ATP6V1A, FGF4, HAS1, ANKRD37

Column: pcbi.1010761.s009.xlsx-Fib_GEMs-V374
Genes (17): ECHDC2, SHC1, LY86, SYNJ2BP, SLC25A30, ZNF671, FILIP1L, SLC38A7, PHC2, SRPX, FNDC3A, LRRC8C, BMPR2, STK32C, TNFAIP3, SH2D1A, CACNA2D3

Column: pcbi.1010761.s009.xlsx-Fib_GEMs-V375
Genes (16): CFAP410, USP47, UGCG, ZNF28, FRY, CDKN2AIP, TNRC6C, NTHL1, RMND5A, GSK3B, GATAD2B, ACP5, CERK, NRGN, FILIP1L, WNT2

Column: pcbi.1010761.s009.xlsx-Fib_GEMs-V376
Genes (19): MAP1A, COA6, HSPH1, GSN, HSPG2, SORL1, AEBP2, FOSL2, DHX37, SETDB1, ZHX3, CENPT, THEMIS, MAML2, CUL4A, TNS2, ADAM28, MMAA, ESYT2

Column: pcbi.1010761.s009.xlsx-Fib_GEMs-V377
Genes (18): KRT75, HSPA1B, BRICD5, BCAT1, CES4A, DUSP10, KIF13A, RIC3, TIA1, NUPR1, LIPA, H2BC11, TCIM, PLPP1, H1-0, RNF146, EGR3, DHX40

Column: pcbi.1010761.s009.xlsx-Fib_GEMs-V378
Genes (18): NPL, AZI2, FBXO9, HFE, DLC1, CSGALNACT1, PID1, KANSL1, TMEM33, AGTPBP1, CBL, NR3C1, AGFG2, FLCN, STRN3, JAML, CTDSPL2, B3GALT4

Column: pcbi.1010761.s009.xlsx-Fib_GEMs-V379
Genes (16): GAS1, PTGDR, KLHL26, GADD45A, IFITM1, RECQL, PNPLA2, GPRASP1, MLH3, GPR137B, TBCD, PERP, VEGFA, APOD, B3GNT2, NRF1

Column: pcbi.1010761.s009.xlsx-Fib_GEMs-V380
Genes (19): NSUN5, TUBB6, SOAT1, SUSD6, NDRG2, SYTL3, SF3A2, RCOR1, MSC, RNF146, SEC24B, AZI2, BPGM, ATXN7L2, LYRM1, GDF15, BLOC1S6, ANGPTL2, ZBTB37

Column: pcbi.1010761.s009.xlsx-Fib_GEMs-V381
Genes (16): PTMA, SLC2A3, NUMA1, IFT38, SIPA1L1, ABHD5, VCL, RGS2, MPZ, POLR2M, COG3, SPOP, SNX14, UBA7, PLEKHA1, GPATCH2L

Column: pcbi.1010761.s009.xlsx-Fib_GEMs-V382
Genes (16): TLK1, STX12, TAB2, SLC25A37, MON2, AGGF1, NLRC5, HIP1, MASP1, OSBPL11, TAGLN, DDX3Y, PFKFB3, SELENON, TNF, NAP1L2

Column: pcbi.1010761.s009.xlsx-Fib_GEMs-V383
Genes (19): NTNG2, SLC27A3, ZNF568, CYB5D1, UGCG, RGS1, RPS6KA5, HEXIM1, TOPORS, FLVCR1, SLC39A8, ELN, NCOA3, POLR1F, CD55, P4HA2, CUL3, PBRM1, WDR26

Column: pcbi.1010761.s009.xlsx-Fib_GEMs-V384
Genes (19): EAF1, NUP58, MYOM2, ITFG2, EXOG, MLXIP, ULK2, BBIP1, STAB1, ZNF830, TENT5A, CYB5R1, MT1M, KLC1, BCL2L14, INTS4, F2R, PLTP, SLC71A2

Column: pcbi.1010761.s009.xlsx-Fib_GEMs-V385
Genes (17): CKB, NCK2, VCL, TMEM176B, ZNF397, ADAM17, RALGAPA2, USP47, TNIP3, MTHFR, PPP1R14B, THBS2, SDC4, PURB, SCAF8, GPCPD1, NTNG2

Column: pcbi.1010761.s009.xlsx-Fib_GEMs-V386
Genes (19): PLAC9, GNB4, SNAI1, RAD9A, TMEM131, KIAA0513, YJEFN3, SPRY1, FADS3, PRCP, CSRP2, FIG4, NISCH, MAN2A1, YBEY, ZNF304, PM20D2, ATP13A3, ARB2A

Column: pcbi.1010761.s009.xlsx-Fib_GEMs-V387
Genes (19): ATP2B4, TBPL1, MAP3K8, TULP4, ULK4, TASOR2, PPFIBP1, PATJ, TUBB2A, SNAP47, DUSP16, DOCK11, GABARAPL1, SUPT20H, CUL9, UBE2Q1, MAPKAPK2, ARMC8, DUSP10

Column: pcbi.1010761.s009.xlsx-Fib_GEMs-V388
Genes (15): MYLK, LIMS2, HLX, ZNF14, IRF7, ZCCHC10, ZBTB43, FBXO46, ARHGAP24, COXFA4L2, ACAT1, GLUL, DUSP6, EMILIN1, FBXO3

Column: pcbi.1010761.s009.xlsx-Fib_GEMs-V389
Genes (17): ZEB2, RGS2, FMOD, GNA13, GABARAP, MX1, CHSY1, PLPPR2, JADE2, SSH1, SAP30, CSF2RB, OLFML3, PPP6R1, CCDC28A, WDTC1, IFIT3

Column: pcbi.1010761.s009.xlsx-Fib_GEMs-V390
Genes (17): SESTD1, SLC25A38, TCIM, PIK3R1, DENND4B, ZNF25, MGLL, UAP1, HSD11B1, MAP4K4, GNB4, HAUS2, SLC16A6, ATG9B, DUS2, HMGB2, RORA

Column: pcbi.1010761.s009.xlsx-Fib_GEMs-V391
Genes (18): GAB2, ID2, NRP1, CTSS, SPTBN1, TCF7, CKS2, GUCY1A1, CMTM8, RASA2, IFIT5, RBM14, MTERF1, ZNF394, SEL1L3, DDX3Y, APOC1, FBXO32

Column: pcbi.1010761.s009.xlsx-Fib_GEMs-V392
Genes (17): CLNK, MAFK, PIGM, RIN2, TNFRSF10D, DRC12, PRXL2A, CHFR, SLC31A2, DPP4, AZI2, CD81, SERTAD2, MLLT3, THEM4, KLF2, ZNF700

Column: pcbi.1010761.s009.xlsx-Fib_GEMs-V393
Genes (18): TPCN2, CASD1, NXF1, RASGEF1B, TMEM140, TBC1D31, CLN3, TNKS2, FBXO3, DDHD2, ERRFI1, NFKBIB, RNF6, MON1B, PLXNB2, MFAP2, SPOP, EP300

Column: pcbi.1010761.s009.xlsx-Fib_GEMs-V394
Genes (17): RAB20, SESTD1, MEST, UVSSA, BBIP1, RPL7, IRF2BP2, ZBTB4, CHD7, YJU2B, MT1F, KLHL24, WWTR1, SEMA6A, PCDH17, SLC2A4RG, MMP3

Column: pcbi.1010761.s009.xlsx-Fib_GEMs-V395
Genes (17): UACA, SETD1A, HTRA3, AOPEP, GAPDH, RPS27, CPM, AXL, ARL17B, UBR5, TOR4A, DCP2, DIAPH2, GASK1B, EXOSC6, NUDT17, TMEM45A

Column: pcbi.1010761.s009.xlsx-Fib_GEMs-V396
Genes (18): IL13RA1, MYO5A, ZBTB38, EMP2, CCL23, METTL8, CKLF, FRYL, KANSL2, CLEC2D, CDK17, CREM, PCIF1, SLC25A26, DYNC1LI2, NPIPA1, KRT6A, DTX3L

Column: pcbi.1010761.s009.xlsx-Fib_GEMs-V397
Genes (18): YY1AP1, CEBPA, TAF13, SLC30A1, ARHGAP27, STMN1, LY96, ALDOC, C19orf47, TNNI2, QPCT, ELP2, USP47, CDKN1C, DOP1B, SUPT6H, BICC1, DHFR2

Column: pcbi.1010761.s009.xlsx-Fib_GEMs-V398
Genes (17): RPS3, EML2, MSRB1, EHBP1L1, APOD, FOSL2, IFIT3, ERGIC1, WIPF2, KAT6A, MED29, NBPF19, GMCL1, SCN9A, CNPPD1, RARRES2, ZNF641

Column: pcbi.1010761.s009.xlsx-Fib_GEMs-V399
Genes (18): PKIG, PANK2, ZNF384, PBX3, CDKN1C, CSGALNACT1, DHX57, ABHD5, FAM117B, IL6ST, SGMS1, SLC2A4RG, ZNF862, ZBTB20, LYRM1, LPCAT2, PRKCA, GTF2IRD2B

Column: pcbi.1010761.s009.xlsx-Fib_GEMs-V400
Genes (19): H2BC21, CD55, NPIPB5, CYGB, RIF1, MIDEAS, OSTM1, ZIK1, CD248, H4C8, ATF5, ARSD, FCRL6, ADRB2, OXSR1, ZNF292, ARHGEF11, CDKN1A, DPYD

Column: pcbi.1010761.s009.xlsx-Fib_GEMs-V401
Genes (18): CYB5R5, KRT17, TRIOBP, PBRM1, FANCA, MIDN, IGFBP3, APOBEC3C, SF3B3, GADD45A, FAM111A, SNX9, ACKR1, ZEB2, REL, CABP4, SLC7A5, SAA1

Column: pcbi.1010761.s009.xlsx-Fib_GEMs-V402
Genes (17): TCEANC, ARRDC2, RARA, AMIGO2, XPC, GSTM3, PGF, MAP4K4, CCNT2, SCAF8, ZNF16, HPS1, MLH3, LAMB2, EMILIN1, PCNX4, CRYAB

Column: pcbi.1010761.s009.xlsx-Fib_GEMs-V403
Genes (17): GMCL1, INSR, PDLIM5, OGT, ANKHD1, RAPGEF2, TGFA, SECTM1, SLC16A7, XPO6, PI4KB, DHRS3, RNF39, AHR, RBMXL1, BAG3, C9orf72

Column: pcbi.1010761.s009.xlsx-Fib_GEMs-V404
Genes (16): RC3H1, TBKBP1, CACUL1, NCOA4, UBA7, LRRC15, CCDC88A, ABCD2, C1orf54, DYNC1LI2, GALNT11, CST7, CCDC91, AKR1C3, RBM10, DLC1

Column: pcbi.1010761.s009.xlsx-Fib_GEMs-V405
Genes (16): GNB4, CUTC, ELL2, KIF13B, SORBS2, SLMAP, PSME4, NLK, MED17, CMIP, MAGEH1, XIAP, WAPL, DCP1A, CHCHD6, TNPO3

Column: pcbi.1010761.s009.xlsx-Fib_GEMs-V406
Genes (16): UBE2G2, PMEPA1, ZMYM5, GSDMB, GALNT11, RUFY2, FBN1, CSKMT, RAF1, SIRAL2, MZF1, BST1, IGFBP3, SLC35A3, ENC1, SLFN11

Column: pcbi.1010761.s009.xlsx-Fib_GEMs-V407
Genes (17): HAL, ASB1, SGIP1, CCDC50, ZNF548, BRD3, FGFBP3, AP2B1, PAPPA, IGFBP3, PURA, CCDC57, NECTIN2, IRF4, PLCL1, UQCC5, KMT2C

Column: pcbi.1010761.s009.xlsx-Fib_GEMs-V408
Genes (18): DGKH, SLC25A36, SPAG9, SFRP4, MMP23B, BTN2A1, USP33, ARHGEF2, SMYD4, RAB9A, PIK3AP1, NTNG2, ATP6V0A1, ZBTB11, ZNF563, RASD1, ALDOC, ADAM12

Column: pcbi.1010761.s009.xlsx-Fib_GEMs-V409
Genes (16): IL10, TIMP3, MGST1, FRMD4A, H2AZ1, MRGPRF, MAFF, CCNK, SLC9A9, MAN2A2, BCL2L1, PIP4P2, PTBP2, PRKRIP1, TGFB3, NBEAL2

Column: pcbi.1010761.s009.xlsx-Fib_GEMs-V410
Genes (19): TP53I11, NEDD1, SLC30A7, ECE1, NPEPPS, ZNF302, BEX4, ITGA1, ZKSCAN1, TUBB2A, TMEM158, RANBP10, NAB1, TIMP2, SMAD9, CNPPD1, KLHL9, MTMR10, GPR65

Column: pcbi.1010761.s009.xlsx-Fib_GEMs-V411
Genes (19): FAM3D, ACSL1, SEC24D, FNDC3A, IKZF4, NUFIP2, PLAUR, PPP1R14B, TIGD1, MAPK8IP3, NACC2, CNFN, ZNF280D, NADK, PMP22, SERPINB4, ZKSCAN3, MLLT3, MAPK11

Column: pcbi.1010761.s009.xlsx-Fib_GEMs-V412
Genes (19): NECTIN4, ZNF764, USP22, STAT2, WDR54, BRD3, LIMA1, CDC20, C18orf32, TAOK2, NID1, CRKL, AP1S2, RNF214, SNTB2, SLC20A1, KCNK5, ZNF385D, CCNG2

Column: pcbi.1010761.s009.xlsx-Fib_GEMs-V413
Genes (17): SUGP2, PIK3CA, BEX4, ZNF785, ZNF684, MT1G, CDC42EP4, H2AC6, PLPP5, BLTP3A, TIGD1, ISG20, FILIP1, SLC12A6, MBTPS1, DKK3, GNS

Column: pcbi.1010761.s009.xlsx-Fib_GEMs-V414
Genes (19): MYADM, KRT13, ZNF148, PUM1, ARID1B, MALT1, SLC2A1, SCAI, SFR1, LY96, AP2B1, ADA, SFRP4, PPP1R3E, CENPW, SKI, MPP7, CCNT1, SNTB2

Column: pcbi.1010761.s009.xlsx-Fib_GEMs-V415
Genes (18): IL6R, DUSP23, UXS1, ALG13, SPTBN1, RERE, EGR3, STRADA, SSBP2, SPOP, LTBP4, SPARC, PABPC3, RAB33B, RNF130, IL1R1, DDI2, DYNLT2

Column: pcbi.1010761.s009.xlsx-Fib_GEMs-V416
Genes (18): ID4, ZNRF1, CXXC5, PHKB, TMF1, PRRC2B, FN1, HOOK3, ZNF7, DGKQ, DUSP22, CCDC30, C12orf76, COLEC12, SYT15, LACTB, CALCOCO1, SEC24A

Column: pcbi.1010761.s009.xlsx-Fib_GEMs-V417
Genes (18): CLDN15, ZNFX1, ATF5, PPTC7, DAAM1, MMP23B, DKK1, OMD, MBTD1, ARL4A, MAPRE2, CCSAP, ZKSCAN1, KDM7A, SPTBN1, ERP27, STAC3, DNAJB1

Column: pcbi.1010761.s009.xlsx-Fib_GEMs-V418
Genes (18): PUM1, FSCN1, FXYD2, JCHAIN, MAP3K10, TOR1AIP2, DAAM1, IL32, SLC15A4, NEXN, SMURF2, RPL23A, RBM33, CCDC180, ADAMTS2, GPRIN3, LAG3, NBR1

Column: pcbi.1010761.s009.xlsx-Fib_GEMs-V419
Genes (16): SYNE1, NQO1, IL13RA1, SENP3, GPRIN3, CD300C, MAP7D3, ITGA5, RPS3, CREB3L2, CEP85L, ZNF468, ARHGEF40, CD244, PLBD1, WASHC1

Column: pcbi.1010761.s009.xlsx-Fib_GEMs-V420
Genes (18): FAM24B, PUM1, ATP6V1B2, OSTM1, RDH5, RAB21, METTL16, ZNF281, SERPINB2, FEZ1, NUP58, PDLIM3, RBP5, RGS9, CITED2, PDE4D, IL22, ACAA2

Column: pcbi.1010761.s009.xlsx-Fib_GEMs-V421
Genes (17): PHKG2, DBF4B, ARAP1, FRMD4A, ZDHHC2, MTMR12, CDH11, SUN1, MKLN1, IGFBP5, RUNX2, ACAT1, EFEMP1, CCDC71L, TRIM66, MRPL10, MICA

Column: pcbi.1010761.s009.xlsx-Fib_GEMs-V422
Genes (19): TSC22D1, MEF2D, ATF7IP2, RMDN2, LIX1L, PCED1A, ZXDC, RNF130, SMIM14, LYG2, ELP2, PDGFA, PLK2, SIPA1L3, FILIP1L, MYLIP, DERL3, SLC35E1, CHM

Column: pcbi.1010761.s009.xlsx-Fib_GEMs-V423
Genes (19): WHAMM, CD40LG, HIP1R, TRIB1, ZNF785, ATXN3, ZBTB34, HS3ST3B1, PNPLA8, SERPINF1, MDK, APOL3, EXOC8, RNF24, FOLR2, TMED5, CRIM1, TRIB3, TUBA1B

Column: pcbi.1010761.s009.xlsx-Fib_GEMs-V424
Genes (16): LAMB2, CCDC82, SOCS2, ENG, CUL4A, MAN1A1, PLXNB2, SLPI, HBA1, RASGEF1B, CLDN15, NUFIP2, SPINK5, CPPED1, FRMD4A, FCHSD1

Column: pcbi.1010761.s009.xlsx-Fib_GEMs-V425
Genes (19): MRTFB, FYRD1, PCNA, P4HA1, FLT1, SYNPO2, DAAM1, ARAP3, MSL1, NECTIN2, ACOT7, TAPT1, EXD3, CGRRF1, SORL1, AKAP17A, STRN, PLPPR2, HHAT

Column: pcbi.1010761.s009.xlsx-Fib_GEMs-V426
Genes (17): PCED1A, DYNC1LI2, VPS36, PRKACB, ACTB, PRR5, COX7A1, HACD1, TAMALIN, MMP14, BAG5, DHX34, MVD, HDAC7, SELENOP, ACE, MFAP5

Column: pcbi.1010761.s009.xlsx-Fib_GEMs-V427
Genes (16): GALNT2, BAMBI, CLU, SIPA1L1, NACA2, SOCS2, CD55, SCLT1, NFATC2, RCN3, ERO1A, NREP, NGDN, TRAF6, ATXN3, APOE

Column: pcbi.1010761.s009.xlsx-Fib_GEMs-V428
Genes (15): FMR1, VCPIP1, SH3BP2, ZBTB16, DNAJC10, NOMO3, ZNF703, GPR15LG, PRR4, CXCL6, MBTPS1, RAD1, GOLGA4, MIDN, XRN1

Column: pcbi.1010761.s009.xlsx-Fib_GEMs-V429
Genes (17): N4BP3, HNRNPUL2, SERTAD3, NEU1, DHRS3, ASGR1, HECA, SIRPA, KPNA6, ATF3, EFEMP1, MYO1F, GPR146, ZNF675, FABP5, KRT6B, FBRS

Column: pcbi.1010761.s009.xlsx-Fib_GEMs-V430
Genes (17): MICU2, GNGT2, TRIOBP, TSHZ1, MMD, OSTM1, RSAD2, SPIN2B, SYNC, SECTM1, KLHDC10, ZBTB20, EPAS1, STAMBPL1, PIK3C2B, TFRC, PSPC1

Column: pcbi.1010761.s009.xlsx-Fib_GEMs-V431
Genes (18): STX12, MAP4K5, IRF9, TCTN3, MICA, AP1S3, SEMA4A, ADNP2, PHF6, IRF7, CCL21, PTGS1, C15orf40, GSTM3, PTGER4, ZNFX1, LPIN2, ASCL2

Column: pcbi.1010761.s009.xlsx-Fib_GEMs-V432
Genes (19): SCGB3A1, CREB5, LMO7, C2, GOLM2, CTSO, WASHC4, AKAP8L, COL9A3, TNFSF10, ATP8A1, GPR68, FBXL3, UBR4, EP300, KLF9, SLC9A8, TOP3A, LHFPL6

Column: pcbi.1010761.s009.xlsx-Fib_GEMs-V433
Genes (15): B3GAT2, FABP4, DNAJB4, CD226, NPEPL1, PREPL, RORA, SMAD4, ATP1B1, PLK2, LENG1, HECA, TNFAIP3, RASD1, LAMB1

Column: pcbi.1010761.s009.xlsx-Fib_GEMs-V434
Genes (19): GOLPH3, BEST1, MBD5, CBR4, SPP1, MMP19, PTPRS, HOOK3, MAP7D3, MYSM1, C15orf40, NPL, RALGAPA1, CEP57, SLC7A6, SFT2D2, NRP1, KLC1, CRYAB

Column: pcbi.1010761.s009.xlsx-Fib_GEMs-V435
Genes (16): MYO7A, NLRP3, ZNF862, COLEC12, MGLL, TBC1D20, PPP1R15B, CLCN5, CLMN, ZNF830, ABHD17A, GOLPH3, ASS1, MX1, SFRP2, TRERF1

Column: pcbi.1010761.s009.xlsx-Fib_GEMs-V436
Genes (16): RAMP2, ZSWIM9, PNPLA2, GSE1, DNAJB1, STAG1, LPAR6, HOOK3, DRAM1, LENG8, SLC39A8, MTO1, SOCS2, CCDC28A, XIAP, MED15

Column: pcbi.1010761.s009.xlsx-Fib_GEMs-V437
Genes (18): CACNB1, GAPT, HMBOX1, BHLHE40, ADGRG1, MMP10, MAPK14, RYBP, LIPA, TNFRSF11B, APH1B, NLRX1, CFAP20, TMTC2, TMF1, MLKL, UGDH, VEZF1

Column: pcbi.1010761.s009.xlsx-Fib_GEMs-V438
Genes (18): ZSCAN9, PSPC1, THAP1, CCDC88A, NLRC4, IRAK2, GAPT, S1PR3, CREB5, APBA2, SLC38A10, CCDC186, APOBEC3D, LRCH3, STK38L, AK5, BDP1, SAMD9L

Column: pcbi.1010761.s009.xlsx-Fib_GEMs-V439
Genes (16): DNAJB4, PRMT9, LCORL, INPP4B, AP1S2, CCDC88A, ATP6V1B2, CD101, ELK4, DSE, NSUN5, TRMT10C, MYC, ADAMTS6, ARHGAP18, RFX3

Column: pcbi.1010761.s009.xlsx-Fib_GEMs-V440
Genes (16): TMEM158, BLTP3B, YPEL1, PHF6, KIDINS220, RAB9A, SCAF4, COCH, PTCH1, APH1B, TENT5A, HAS1, LY96, ZBTB20, SEMA4A, FEZ1

Column: pcbi.1010761.s009.xlsx-Fib_GEMs-V441
Genes (18): PUS10, BTG2, TBPL1, TRMT13, HDAC4, IL21R, HSPA1B, CENPW, LOXL1, DSE, GTF2B, CARS2, SRBD1, CPA5, UBE2S, VPS53, ITPRIPL1, CSF1

Column: pcbi.1010761.s009.xlsx-Fib_GEMs-V442
Genes (18): PLXNC1, CYGB, ADGRL2, BNIP3L, UBLCP1, ITGB6, CHI3L1, RGS1, SLC39A10, SNRK, SUPT6H, TFE3, PLA2G6, PPIC, AHI1, CALCOCO1, ASXL1, LGALS8

Column: pcbi.1010761.s009.xlsx-Fib_GEMs-V443
Genes (17): CCDC50, TUBB, CXXC5, CXCL17, MYLIP, SRBD1, XAB2, TIGD1, TENT5A, TLR4, IRS2, BTLA, MAFB, SENP5, IGSF8, ZEB1, H2AC8

Column: pcbi.1010761.s009.xlsx-Fib_GEMs-V444
Genes (19): GNS, TBK1, BATF3, KDM4C, RASA2, USP9X, ZNF180, CHRNA1, GSN, PTPRN2, ATF2, NID1, ZNF700, RECQL, FIBIN, PNP, NBEAL2, SYNE2, TDRD9

Column: pcbi.1010761.s009.xlsx-Fib_GEMs-V445
Genes (16): CMPK2, TFPI, CPD, DDX10, ATP6V1E2, UBXN2A, CAPS, ANKRD13A, SETD7, ZFYVE27, TNFRSF12A, TBC1D15, OTUD7A, APOL1, RRP12, PIP4P2

Column: pcbi.1010761.s009.xlsx-Fib_GEMs-V446
Genes (16): MED16, UBA1, OTUD1, CITED2, SLC25A38, CD69, DPP8, ACSL4, PPM1A, CH25H, CDK12, MXD1, AOAH, MTREX, ZNF395, EDNRB

Column: pcbi.1010761.s009.xlsx-Fib_GEMs-V447
Genes (17): ARIH2, USE1, TRIM33, EFHC1, MAPRE2, HTRA3, EPM2AIP1, PHC2, ABCD4, ECE1, LRRK2, MMP19, ZNF638, BEX2, GADD45G, PLPP5, BANP

Column: pcbi.1010761.s009.xlsx-Fib_GEMs-V448
Genes (17): SOCS1, BLTP2, LCORL, BTAF1, PATL2, TREM1, JADE1, P4HA1, CD83, ERGIC1, ACOT4, TAOK1, SFR1, CXCL2, HSPH1, CD40, EDNRB

Column: pcbi.1010761.s009.xlsx-Fib_GEMs-V449
Genes (14): ADGRL2, MINDY2, TYK2, PPP2R5E, OGG1, FUCA1, SSH1, ZBTB43, SELENOM, HERC1, NUAK1, MPHOSPH9, STN1, GAK

Column: pcbi.1010761.s009.xlsx-Fib_GEMs-V450
Genes (17): MAP3K8, ARID4A, GALNT1, KLHL24, SLC37A3, SULT1A1, ECE1, CRISPLD2, APOBEC3F, CPLX1, SKI, ACTA2, TENT5C, ZBTB20, BEX3, MAFK, DUSP14

Column: pcbi.1010761.s009.xlsx-Fib_GEMs-V451
Genes (18): SULT2B1, STX12, ZNF397, LIMA1, PRH1, ABR, GEMIN7, ZNF708, TUBE1, PPM1A, ANO6, FNDC3B, ITFG1, ZNF417, FBXL5, ERO1B, ANGPTL2, PRCP

Column: pcbi.1010761.s009.xlsx-Fib_GEMs-V452
Genes (16): USP9X, TAOK1, R3HDM1, NEFL, APP, ARHGAP24, CD68, CLCN6, PELI1, RFFL, GPRC5A, PER1, CYTH3, IL4R, LENG1, RASD1

Column: pcbi.1010761.s009.xlsx-Fib_GEMs-V453
Genes (17): NGLY1, RCSD1, KLF10, PBX3, SERPINA1, PITPNM1, POLG, MINDY2, CKS2, ANTXR2, IL1R1, RAB21, CDK10, ZNF101, LILRA6, PLAT, CCDC80

Column: pcbi.1010761.s009.xlsx-Fib_GEMs-V454
Genes (18): BMI1, GABARAPL1, ADA, USP21, CSKMT, PRCP, PLXDC2, BRD3, NBPF10, LRCH3, SMARCC2, KIF22, THUMPD1, MMD, UBR2, ADRB2, MX2, SERTAD3

Column: pcbi.1010761.s009.xlsx-Fib_GEMs-V455
Genes (18): TMEM170A, ABCA5, ANTXR2, CEP170, FBLN2, RANBP9, ZNF569, CCDC174, TMEM181, AP3M1, PCSK5, ULK1, APPL1, TSC22D2, PTX3, RECQL, VIPR1, CAVIN1

Column: pcbi.1010761.s009.xlsx-Fib_GEMs-V456
Genes (18): TNFRSF10D, CTBS, ITGAE, THUMPD1, MPRIP, HAS2, TYW1B, SH2B1, CD96, AMPD2, ATXN3, HBEGF, NPC1, TM4SF1, SLMAP, GRAMD4, ZEB2, IFIT5

Column: pcbi.1010761.s009.xlsx-Fib_GEMs-V457
Genes (17): EVI5, ARID2, FLOT2, SESN2, HIPK3, DNAJC10, LYST, ZNF445, MRI1, STX12, ZFHX3, ASAH1, TOM1, PCID2, TPPP3, NUAK1, FBLN2

Column: pcbi.1010761.s009.xlsx-Fib_GEMs-V458
Genes (17): OCEL1, IRF2BPL, VPS13B, RUNX1T1, JAG1, ESF1, PTAR1, ZNF562, XIAP, MAST4, PXYLP1, THBS1, USP10, MRPL10, JAM2, MT1F, ATF7IP

Column: pcbi.1010761.s009.xlsx-Fib_GEMs-V459
Genes (17): FLT1, CAMTA2, LRRC8C, ZNF281, WDFY1, SPIN4, INO80D, ENTPD4, CACUL1, NQO1, HOXD9, CREM, LMNA, DCP1B, TLE3, DTX3L, GPR137B

Column: pcbi.1010761.s009.xlsx-Fib_GEMs-V460
Genes (17): MBOAT7, LENG8, PTPN12, SLMAP, PRRC2A, MMGT1, LPCAT4, SRGAP2B, PPP2R5E, PITX1, F13A1, MIS18BP1, PRKX, TAOK1, NOL4L, TTF1, IGIP

Column: pcbi.1010761.s009.xlsx-Fib_GEMs-V461
Genes (17): MAPKAPK2, PER1, PRCP, SEL1L3, TFRC, ELN, TLE4, ZNF783, PDK1, NEU1, ITGB4, ANGPTL4, AP2B1, VPS26B, MT1H, CTSS, P2RX7

Column: pcbi.1010761.s009.xlsx-Fib_GEMs-V462
Genes (19): NR3C1, ARHGAP24, STAT4, GATD3, MR1, CA2, CENPC, ITGAE, TSHZ2, UBE2V1, SNX29, UBE2Q1, S100B, PAQR6, SERPINH1, ZNF552, PHLDB3, NLRC5, HPS1

Column: pcbi.1010761.s009.xlsx-Fib_GEMs-V463
Genes (18): TRPV2, ATAD2, ARK2N, ARRDC4, ID2, INSL3, CDS2, MMS22L, HLX, POLR1F, APP, CENPB, KLHDC10, CA11, AMZ1, EML4, SMPD1, ERN1

Column: pcbi.1010761.s009.xlsx-Fib_GEMs-V464
Genes (18): TBC1D31, RND1, UBR2, TMEM45A, IDNK, EML4, ZNF43, ZFR, INTS15, ACSL4, KLC1, OGFRL1, CORO7, OXR1, ABHD2, CD83, CASC3, HSPH1

Column: pcbi.1010761.s009.xlsx-Fib_GEMs-V465
Genes (18): PKN2, INTS1, CD19, TMEM204, SCO2, CLASP1, OPN3, ME2, ADNP, ACACB, RPRD1A, SLC25A24, DDX60, DSE, PIK3CA, CMC1, PRKAA1, ZNF692

Column: pcbi.1010761.s009.xlsx-Fib_GEMs-V466
Genes (19): MGRN1, PRPS1, TRIM41, ENO2, AP1G1, RELL2, AMFR, ACBD4, ZNF117, PYGL, ZNF225, LBH, CCDC136, GOLGA4, PGM2L1, SEC24C, TRIB1, KIAA1143, CLIP4

Column: pcbi.1010761.s009.xlsx-Fib_GEMs-V467
Genes (18): PIP4P2, TMSB15B, PI4KA, CES4A, CPPED1, EFHC1, ZNF668, DNAJB4, USP35, STEAP4, RHOQ, YPEL1, AMFR, KDM1B, GPR146, SPON1, CD79B, TOB1

Column: pcbi.1010761.s009.xlsx-Fib_GEMs-V468
Genes (17): GTPBP10, CTSO, EPHX2, PROB1, ABHD17A, MCM3, MLXIP, EML4, ANKS1B, ZNF277, AEBP2, HSPA1B, PASK, ARL8A, BEND7, NUP58, PRDM1

Column: pcbi.1010761.s009.xlsx-Fib_GEMs-V469
Genes (16): CDA, WDR7, AKT3, HPS3, GATAD1, KIAA0513, LPL, C19orf33, EEF1G, S100A6, WDR48, MAP3K8, MYEF2, PFN2, PTTG1, RFX2

Column: pcbi.1010761.s009.xlsx-Fib_GEMs-V470
Genes (19): POFUT2, DNAJC10, WDSUB1, POLI, MYD88, PLK2, GNL3L, IL11RA, ABCA1, ESF1, DNAJC16, TCFL5, GOLGA4, CCR10, CCDC14, SEZ6, SYNE1, PDLIM5, CREB3L2

Column: pcbi.1010761.s009.xlsx-Fib_GEMs-V471
Genes (17): TNFRSF10D, SLC35A1, CYB5D2, IST1, GSPT2, ID4, FBXL3, SERINC2, ACAT1, DOCK11, SNTB1, ZNF675, STRN3, RFTN1, RXRB, PTPRG, ACLY

Column: pcbi.1010761.s009.xlsx-Fib_GEMs-V472
Genes (19): POSTN, CAVIN3, HSPA1B, USP49, ABCA1, ASAP1, SFSWAP, SLN, FAM76B, KDM2A, ZFYVE16, CPM, ERAP1, LYAR, TNFRSF10D, C12orf76, WDR54, KCNA3, CRIP2

Column: pcbi.1010761.s009.xlsx-Fib_GEMs-V473
Genes (18): IFI44, SNN, SDCBP2, C5orf22, PLEKHH2, PAXBP1, LMTK3, BACE2, KRT15, AFF1, DTX3, FOSL2, NUDT16, FAS, VPS13A, CAPRIN2, COG2, TMEM87B

Column: pcbi.1010761.s009.xlsx-Fib_GEMs-V474
Genes (17): BOD1L1, MAP3K11, ADNP2, FOXO3, B3GAT2, MMRN1, FBXL4, MEF2D, TTC21A, GPC3, CCDC141, RPS3A, GADD45A, FBXO42, SP3, CTSO, TLE1

Column: pcbi.1010761.s009.xlsx-Fib_GEMs-V475
Genes (17): GOLPH3, CDK17, MCOLN1, ABHD17A, PRKAR2A, C17orf67, CRABP1, NRP1, TIGD7, TBKBP1, FBXL3, HIPK1, PCNA, SRPX, ARID4A, SLX1A, STAT6

Column: pcbi.1010761.s009.xlsx-Fib_GEMs-V476
Genes (17): CLSTN3, KLK10, TMEM181, FBXO41, CXXC5, P4HTM, IFITM10, UBE2V1, USP11, APOL1, F8A1, KLHL21, ASGR2, COL15A1, NRP1, EDEM3, RPL3

Column: pcbi.1010761.s009.xlsx-Fib_GEMs-V477
Genes (18): KDM4B, SAMSN1, PITPNC1, FURIN, PROB1, CCND1, MARCKS, SOCS1, ITGA1, KLF2, SNN, KRT16, TRPM7, CDK12, TUBA1C, LIF, APMAP, PHF3

Column: pcbi.1010761.s009.xlsx-Fib_GEMs-V478
Genes (19): YOD1, PPFIBP1, MIDN, CASP10, TMEM120A, CEP126, LYRM9, SLC40A1, CCNY, PIK3R3, TAS2R4, CDK17, SNX10, ISG20, TUBGCP2, NOTCH3, EGFL6, PIEZO2, MYLIP

Column: pcbi.1010761.s009.xlsx-Fib_GEMs-V479
Genes (16): SH2D3A, ALG13, RHOB, ZNF500, H2AC20, TMEM41B, ACTC1, RNF168, EPM2AIP1, CFH, TOR1AIP1, HIP1, CCNG2, PPM1A, DDIT4, FBXL4

Column: pcbi.1010761.s009.xlsx-Fib_GEMs-V480
Genes (19): ING1, PPWD1, B3GNT5, PDE3B, ZNF385D, FSAF1, ZNF419, CXCL10, FCMR, CD72, SEC24D, DNAAF9, APPL1, PLCG2, BCL2L1, TBPL1, CDH11, LYAR, NR2C2

Column: pcbi.1010761.s009.xlsx-Fib_GEMs-V481
Genes (19): MAGT1, TMEM100, MMP3, CALCOCO1, UAP1, TC2N, RIN2, TMEM116, COL13A1, IKBKB, FBXO32, HEXD, STAG3, DYNC1LI2, DST, SLC16A7, CORO1C, CNPPD1, GATD3

Column: pcbi.1010761.s009.xlsx-Fib_GEMs-V482
Genes (17): IFI27, FSCN1, FBXW11, PGPEP1, SPATA2L, AMDHD2, ITPKB, PCMTD2, NEXN, QPCT, CDS2, WDR76, SNTB1, MT1X, P4HTM, ITGA5, ZNF75A

Column: pcbi.1010761.s009.xlsx-Fib_GEMs-V483
Genes (18): PMCH, DEPP1, MMP19, PHTF2, OXNAD1, ANKRA2, KIF22, LZTR1, ZNF281, CDCA7, ACKR1, PLCB1, ATP6V0A1, GATA2, SIRAL2, ZNF747, ZBTB49, GPAT4

Column: pcbi.1010761.s009.xlsx-Fib_GEMs-V484
Genes (17): PDE4D, PLCB1, RAB21, SBNO2, ACLY, RINL, NPPC, CUL5, LAIR1, APMAP, SOCS3, PLPP5, LBH, LMNA, IFIT5, VCAM1, TNRC6A

Column: pcbi.1010761.s009.xlsx-Fib_GEMs-V485
Genes (17): MAP1A, SENP6, AKR1B10, MRC1, KCNJ2, CDKN2AIP, BBC3, IL24, TK2, UBR5, TMEM127, PPP1R12B, ZC3H10, WDR7, PI4KB, GCLM, ACSL4

Column: pcbi.1010761.s009.xlsx-Fib_GEMs-V486
Genes (18): MAP1LC3A, BLVRB, REC8, CDKN1C, PRDM1, ATG7, FAM110D, PLXND1, UCHL1, DOT1L, IL6, CCDC9, DPYD, DGAT2, C11orf21, NAMPT, ASPHD2, PRR4

Column: pcbi.1010761.s009.xlsx-Fib_GEMs-V487
Genes (18): MAP3K7, MRPS31, POLR1F, SAMD4B, ABLIM1, PTCD3, CTSO, CCDC9, ZNF600, RBP1, BNC2, CCL21, NIPBL, AQP1, CAPG, SLX4, SLK, F13A1

Column: pcbi.1010761.s009.xlsx-Fib_GEMs-V488
Genes (17): RBP5, VEGFA, LRRC17, TBC1D15, LAYN, TMEM167B, MFSD11, AKAP8L, ARHGEF9, CNOT8, HERC3, RDH11, MYCT1, FKBP4, GNS, SLC39A8, ZFR

Column: pcbi.1010761.s009.xlsx-Fib_GEMs-V489
Genes (14): VIM, TMEM88, UBE2W, PPP1R10, KDM2A, CWC25, ANGPTL4, ZNF568, IRF2BP2, CGRRF1, F5, APMAP, KANSL1, CCR7

Column: pcbi.1010761.s009.xlsx-Fib_GEMs-V490
Genes (18): BRD3, HINFP, UBE2S, AKAP12, AKAP8, HPS3, IL18R1, DNAJC10, PRDM15, PPP1R3F, PPP4R3B, GNA13, RPL7, SLC39A10, TFPI2, HNRNPLL, BMF, LEMD3

Column: pcbi.1010761.s009.xlsx-Fib_GEMs-V491
Genes (16): TMEM60, PLTP, ICA1, FABP3, SORD, ZNF740, ZC2HC1C, LRRC8C, MAP3K3, ZBTB24, MYO6, FHL1, ZNF267, ABHD13, HEATR3, RHBDF2

Column: pcbi.1010761.s009.xlsx-Fib_GEMs-V492
Genes (16): ELK3, USP20, TBC1D5, TMEM131, GLCCI1, MICU2, NIPBL, FBXO21, KDM3A, APOLD1, MTUS1, USP4, USE1, ZNF222, BACE2, ALDH2

Column: pcbi.1010761.s009.xlsx-Fib_GEMs-V493
Genes (17): SFRP1, ARHGEF7, QSOX1, IL17RA, MYBL1, CXCL1, MAN2B2, ABCB7, BCL3, TMEM71, INO80B, PNPLA8, H4C5, XRCC4, SRD5A3, MDM4, TMEM41B

Column: pcbi.1010761.s009.xlsx-Fib_GEMs-V494
Genes (18): TOR1AIP1, HGSNAT, SMOX, CCPG1, SIRT1, PUS7L, ZDHHC21, KCNMB3, ZNF414, MAP3K12, RNF141, RGS2, NBN, FOSL2, GPBAR1, OCEL1, BTN3A1, CCDC80

Column: pcbi.1010761.s009.xlsx-Fib_GEMs-V495
Genes (16): ZBTB49, RUNX2, SLC25A37, GPRASP1, SUGCT, GALNT1, LTO1, MRTFB, NPHP3, RNF130, DNAJB4, NT5C3A, ENDOV, ASAP1, APLNR, RANBP2

Column: pcbi.1010761.s009.xlsx-Fib_GEMs-V496
Genes (18): EZH1, PTN, SHPRH, LGMN, BAG3, TGFBR1, NAGA, USP19, SRGAP2, SMAGP, UBA1, FBXO44, BLVRB, CFAP20, NATD1, ATP2B4, IRF7, BCL2A1

Column: pcbi.1010761.s009.xlsx-Fib_GEMs-V497
Genes (17): ZNF875, HSPG2, ANO6, SVIL, LY96, RPRD1A, FADS3, PAXBP1, APOBEC3G, TMUB2, SLC7A7, HPS4, LTB4R, WDSUB1, FCSK, KLRB1, CH25H

Column: pcbi.1010761.s009.xlsx-Fib_GEMs-V498
Genes (18): ZNF75A, ENG, NFE2L3, C1S, SLC35E2B, NFAT5, MGRN1, TNK2, SPARCL1, SERTAD3, CYRIA, TENT5A, IL6ST, RANBP2, UNC13D, TMEM88, ACOT7, CCL18

Column: pcbi.1010761.s009.xlsx-Fib_GEMs-V499
Genes (17): PER1, CDK6, TSLIG3B, IKBKE, SLC7A6OS, SLC31A2, ZEB2, TBC1D15, DGKA, UBR1, WASHC4, CHST2, CYP2R1, KIR2DL1, ZRANB1, TMX3, ARHGAP25

Column: pcbi.1010761.s009.xlsx-Fib_GEMs-V500
Genes (16): ELK3, MAVS, ASAH1, GABARAPL1, ACKR3, NDRG2, AKAP12, CCL2, PLEKHM1, MTMR4, CTCF, STAT4, NAB1, CCL28, CPSF2, MTFP1

Column: pcbi.1010761.s009.xlsx-Fib_GEMs-V501
Genes (19): YPEL2, SERINC2, UBAP1L, KLHDC1, KIDINS220, ABCD4, SUPT20H, GUCY1A1, MKNK2, CCDC71L, E2F3, NBPF11, CMTM8, DIS3L2, ADAMTS6, NBPF9, ACCS, STRN3, WBP1
